Paper: PMC3045797
Gene lists read by software from the paper's tables and supplementary files (Rummagene). Names were converted to human gene symbols, whatever the organism studied; row order is not kept.

Column: 1471-2164-11-S5-S4.nxml--Presence_of_alternatively_spliced_transcripts_in_databases
Caption: For the **6**  Gene expression analysis under the influence of ERBB2 over-expressionSFRS9FLNAALDH3A2TRIP6PTPLARPS2
Genes (27): ATP5F1A, CAMK2G, CCNB1, CD320, CREB3, CTSH, DNAJC10, DNPH1, ELF3, GAPDH, GNAS, GNPTAB, INTS9, MAN1B1, MYO1C, NAP1L1, PPIB, RANBP1, RPL28, RPL6, RPS4X, RPS5, SEC61G, SETD2, ST13, STK25, UQCRC1

Column: 1471-2164-11-S5-S4.nxml--No_alternatively_spliced_transcripts_in_databases
Caption: For the **6**  Gene expression analysis under the influence of ERBB2 over-expressionSFRS9FLNAALDH3A2TRIP6PTPLARPS2
Genes (32): ACLY, ASAP1, ATXN10, CDC42SE1, DDB2, DENND4C, EEF2, EMC1, FARS2, GABARAP, GDF9, GNB3, GRK6, HDAC2, INPP1, MAN2A1, MLEC, MRPL45, OSBPL8, PAIP1, PHF19, PSMD6, PTPRA, RBMX, RNF149, ROCK2, RPL11, SGSM2, SLC4A2, SNRNP200, THSD1, XPO1

Column: 1471-2164-11-S5-S4.nxml--Gene_Symbol
Caption: For the **6**  Gene expression analysis under the influence of ERBB2 over-expressionSFRS9FLNAALDH3A2TRIP6PTPLARPS2
Genes (6): ALDH3A2, FLNA, HACD1, RPS2, SRSF9, TRIP6

Column: 1471-2164-11-S5-S4-S1.xls-Sheet1-Gene_Symbol
Caption: probes were PCR amplified. Amplification products were analyzed on 8% acrylamide gel. (Additional file **1**)  Additional File 1Gene expression analysis under the influence of ERBB2 over-expression  Click here for file
Genes (10): ATP1A1, EIF4A3, FN1, GSTP1, ITGB5, KDM1A, KRT18, PSMC2, RBM10, TSPYL2
